Paper: PMC9977449 (part 1 of 2)
Gene lists read by software from the paper's tables and supplementary files (Rummagene). Names were converted to human gene symbols, whatever the organism studied; row order is not kept.

Column: SC-014-D2SC06116C-s003.xlsx-Supplementary_Table_X_X3-8-10-Unnamed_0
Genes (1320): GLUD1, CD55, MYADM, RPL36, SMC2, VAPB, FIS1, FLNB, SERINC1, BCCIP, EEF2, ETFA, SLC25A1, MAPRE1, PSMG1, COXFA4, SHMT2, ADRM1, TMED1, NUDT9, NUCLEOLIN, NIBAN2, VAMP7, GLMN, TTYH3, TUBA4A, PFDN2, APMAP, EIF2S1, ACTR2, SPTLC1, CLIC1, PDIA6, KLC2, NONO, TMEM50A, PSMB7, VDAC1, SSR1, PLA2G4A, ABHD6, AKR1C3, RPN1, RPS2, AASDHPPT, LUC7L3, HNRNPF, EIF4B, GANAB, PSMD4, AIMP1, LANCL1, UCHL5, SH3GL1, ARHGDIA, FTH1, PCMTD1, YWHAQ, ARF1, ATP5PB, YWHAG, RPS6KA1, SFT2D3, BCAP31, SLC25A5, SLC25A3, ANTXR1, SCRIB, PPA1, IPO5, RAP2A, NDUFA9, DNM2, KPRP, ALDH7A1, S100A4, SNAP23, PAIP1, EEF1B2, DHFR, ESYT2, PIR, ESYT1, CDC37, GAPVD1, CBS, PARVA, LCLAT1, EIF3F, LRPPRC, FARSB, PRAF2, CSE1L, MRPL20, ACO1, RPL24, SRP14, KLC1, HLA-B, TMX4, ERMP1, SRPRA, RPL19, TXNRD1, NAP1L4, DYNC1LI1, GDI1, SLC7A5, LUC7L, PITPNB, GLG1, NTMT1, NCEH1, ACAT2, CYB5R3, GNL3, ALG1, MTHFD1, ATP5MK, COPB2, PCID2, RO60, RAN, PDIA3, CDCP1, OCIAD1, CALD1, SLC39A14, NAT14, VAPA, AARS1, CCT2, FADS2, ASPH, TWF1, CCT4, WARS1, SRSF3, COPE, CNDP2, VDAC3, TESC, PIK3R4, LRRC59, ACSL3, PSMA1, GLO1, PSMA3, RPS29, CCAR2, AHSA1, TBCD, ANXA3, SPTAN1, RPL21, RPL13, ANP32A, FADS1, CAT, PCK2, GNPNAT1, PRDX4, RAP1GDS1, PREP, MYOF, RAP2C, MSLN, AHCY, PALLD, PSMD14, PSMD3, KDELR1, LMBRD1, GLOD4, HACL2, CERS2, GOT2, GPAA1, AK2, PSMB1, PGK1, TMEM50B, HSPA8, PHPT1, SLC30A1, NNMT, COG5, IMMT, CD82, MDH1, DAB2, PDCD6IP, ZNRF2, ALDH1B1, ABCF2, CHORDC1, ABCF1, PSAT1, RTN1, CD276, RACK1, DCD, CYRIB, TSPO, PGD, PDHB, TMEM205, PACSIN3, SRI, RTN3, BUB3, S100A2, DNM1L, STX8, EIF3G, PPP5C, CYB5B, PSMC4, USO1, CS, HMOX1, RPL10A, CLTA, MSN, UNC45A, UBXN1, GSTM1, HMOX2, OXCT1, S100A9, ATP6V0A2, PSMA4, PLGRKT, PRKAR1A, RDX, CISD1, HSPA5, MTCH2, GSTP1, ARL1, ARL6IP1, SLC25A13, ARPC3, BAG5, TSPAN3, DYM, ARCN1, RDH11, ACOX1, VASN, CHCHD3, EZR, C1QBP, MAGED2, PPP3R1, NUDT5, IVD, LMAN2, BANF1, PDLIM5, EIF2B1, MBOAT7, RUSF1, CCT6A, DBI, EPPK1, RPS24, CD151, CYBA, RPLP2, NAA10, TBL2, SRM, PTGR1, CAV2, SNX6, GPC1, IQGAP2, TUBB6, RPS14, CD59, PAK2, NMT1, DDB1, NT5C3B, PPP1CB, CPT2, UBA1, AGPS, POR, EDC4, FEN1, S100A11, PDE3A, PSMB5, NOL3, SLC44A2, DAGLB, NUDT1, ALDH2, ACO2, PRPF38B, COMT, ZDHHC17, RPS3A, LITAF, PGRMC2, ACAD9, MYH9, HACD2, ABCD1, RFC2, SEC23A, NPEPPS, CAP1, LPCAT1, GALNT2, FANCI, UBE2K, CLPTM1, FARSA, PSMC1, SRRM2, RPL14, SLC25A20, PCYOX1, TPI1, REEP5, SSRP1, SLC44A1, APOOL, ATP2A2, TLCD1, SLC27A4, ILF3, AUP1, AP2B1, TIMM50, NR3C1, GNG12, RPL5, LDHA, BIN1, TUBB8, CPT1A, GCN1, DCTN2, STIP1, ERH, CHP1, SLC1A4, VKORC1, TOM1, RPS11, MAP4, CDCA3, TMBIM1, ATP6V0A1, ZMPSTE24, TMEM168, ERGIC3, DAG1, PMPCA, NUP107, SRPRB, ANXA6, RPS28, CERS6, TUBB4B, ILF2, TGM2, XPO1, EIF3K, SNX4, TECR, GLRX3, NARS1, DCPS, CTNNA1, ACADVL, BZW1, TYMS, CLU, DSG1, SEC11A, DAD1, MCM2, EIF4A1, NCAPG, HSPE1, PYCR2, MCM4, CTNNA2, ATP5PD, MTREX, FUBP3, TES, PROCR, PCBP2, SRP54, KPNA3, MATR3, TRIM4, EIF3A, KYNU, PRPS1, PPM1B, UBE2V2, HDAC2, RTRAF, JUP, TIMM44, SAMM50, IPO7, P4HB, CLPTM1L, SF3B3, NUP93, YWHAB, HSP90B1, RPL9, ACADM, NAMPT, HINT1, GAPDH, NUDC, HSPD1, PSMC3, TSN, GALNT1, TYSND1, PGM1, LPGAT1, SSB, OLA1, ITGB1, GRHPR, COPS8, RPS21, SLC35B2, HSPA4L, TARS1, DMAC1, RANGAP1, GCLM, SERBP1, SAR1A, TTLL12, NDUFAF4, ACTR1A, CCT8, SNRPD2, CTPS1, ACTR3, SDHA, GSTK1, SHMT1, RAP2B, FH, MTHFD1L, CFL1, TAP1, FAM114A2, DPM3, PARK7, EIF4A3, HCFC1, LDHB, MCAM, AIFM2, FDPS, TPT1, HSD17B4, COPS3, ATL3, IPO4, RPL36AL, DEK, MAT2A, CNN2, QSOX2, AKR1C1, SCD, U2AF2, RFC3, CPS1, IARS2, SFN, BAG2, SLC7A11, TMX1, TRNT1, TNFRSF10A, ANXA11, DDX1, KCNK1, PSMD8, SAE1, MVD, LMAN1, CDO1, PRKDC, SEC31A, CKAP5, STOM, PCNA, CACYBP, RPS27, PSMD5, MGST3, HSP90AB1, ACTB, XPOT, RPS7, PSMD7, AKAP12, SLIRP, PGLS, DHX15, ERP29, TM9SF4, SSR4, CBX3, TMCO1, RPS25, CCT3, EEF1D, PDCD6, SGPP1, VBP1, WDR1, APEH, TMEM165, ACAA2, TOMM22, PGRMC1, NNT, EIF2S2, NUP88, EPRS1, PCCA, STT3A, RPLP1, PGAM1, RANBP6, ALDOC, ACP1, CKAP4, HADHB, PDXK, B4GALT1, DHX30, GOLPH3, EIF4G2, RP2, COX20, MYL6, STX10, SLC25A4, CD44, AK1, FAR1, HSPA4, GPI, ATP5F1A, RPN2, PTTG1IP, RAB8A, NRDC, ESD, CBR1, RPS8, CPNE1, PIGU, RAB10, SLC7A2, QNG1, C11orf98, GPD2, SCP2, MCM3, ALDOA, ECE1, MYBBP1A, CXADR, FSCN1, TMEM245, PSAP, CLN3, ATP6V1A, NPC1, RPL35, TRAPPC3, DDX39B, COPS2, HSPA9, CLTC, TPD52L2, GBP2, PERP, ANXA7, PHB1, SLC7A1, PRMT1, SLC38A2, PPM1A, RFT1, VKORC1L1, NUP205, SLC2A1, CLIC4, AHNAK, PYCR1, SERPINB6, FDFT1, EHD2, SUCLG1, FNTA, CLDN1, SCARB1, TM9SF2, TM9SF3, UBQLN1, ATP5PO, MICA, CAPNS1, SNRPD3, H4C1, PSME1, GPX8, NMRAL1, BASP1, PSMB3, TNPO3, PABPC4, SRP72, HUWE1, DPYSL2, MAT2B, PXMP2, SACM1L, MTDH, DHRS4, VAT1, STRAP, HADHA, ENOPH1, PGAM5, CAST, GSPT1, RAB32, RFX1, HSPH1, AIFM1, PSMC6, COPS6, USP5, DSP, PAFAH2, OTULIN, SEC13, ITGA3, KGD4, SERPINB5, COX7A2, PTGR2, ALDH3A1, SLC3A2, IDH1, NDUFB10, VPS4B, SNRNP200, SURF4, FKBP4, RPS3, HNRNPD, MSH2, LYPLA1, RAB31, RPL3, MTCH1, MIF, TUBB, ME1, RPL15, VAMP3, NCSTN, FTO, DPP3, PDIA4, RPL32, RTCB, RPL12, KTN1, PLP2, PRKAR2A, SKP1, OAT, PYGL, CAPZB, PDCD5, HK1, TUBA1B, BLMH, NUP155, CAB39, SCAMP1, NANS, DHCR7, CD99, PSMD6, PFKP, SCAMP3, PSMA2, FMR1, LAMTOR1, PSMC5, G6PD, FABP5, FASN, HNRNPK, ADSS2, IDH3A, TXLNA, GSTM3, CHMP6, AKR1C2, IQGAP1, PSMB2, RPS6KA3, SCAF1, DNAJC7, GNPAT, PRPF19, PFDN5, KDSR, ARPC2, GHITM, ATAD3A, ARL6IP4, PSMD2, RPS19, SNX1, PLAA, SF1, VTA1, CAV1, AKR1B1, YWHAH, RAD23B, PODXL2, THEM6, LPCAT3, SLC27A3, SRRT, ECH1, ACBD6, MCM7, ACACA, PPM1G, SF3B1, PPIB, SYNGR2, SMC4, KCTD12, ARPC5, STT3B, PPP2R1A, RTN4, S100A13, KPNB1, HGH1, HMGCS1, RPL29, EIF5, THOP1, LARS1, TSPAN4, GNAI1, GOLGA7, NSUN2, ADSL, SPAG9, YTHDF2, DSTN, HSDL1, TELO2, TM4SF1, PRDX6, RPL18, CMBL, PRDX1, ATP2B1, GOT1, SERINC3, HSPBP1, SLC25A17, RPL6, MDFIC, CTTN, FLNA, SEC61A1, CD47, SMU1, ANP32E, UQCR10, HDLBP, EIF3M, HSPB1, LONP1, PSMD1, CAPZA1, SFXN1, GBE1, SUCLG2, MCCC1, CYC1, OGDH, CARS1, ALDH3A2, SEC63, FAF2, VDAC2, ENO1, ACAA1, DNAAF5, COASY, COTL1, MT-CO2, THY1, PTPA, SEC62, AKR1A1, CD46, GNAI3, DNAJC11, PSMC2, SRSF2, DYNC1H1, RNF141, GOLIM4, PRSS21, CALR, NPM1, AIMP2, CAND1, HAT1, ELOB, RETSAT, KPNA2, ERGIC1, HSD17B10, ALG3, ELOC, PPP3CA, PSMA7, XPO7, CTSD, SLC38A5, HNRNPA2B1, UNC13D, UBE2M, BSG, NME1, SF3A3, DEGS1, VIM, SND1, RPS15A, SLC5A6, RPS12, MTAP, GORASP2, PDHA1, TRIM25, PNP, OXSR1, DHX9, PPP6C, RPS13, DNAJA1, TRAM1, SRSF6, RPS6, APRT, GSR, HM13, TAGLN2, UQCRC2, HCCS, NAPA, SPR, CUTA, ACAT1, TMEM214, ALPL, RPS4X, RPS23, BID, MGST1, RUVBL1, CCT7, CSRP1, EIF6, RPL7A, RAB14, HIBADH, SLC38A1, VASP, DRG1, ETFB, ABCD3, EIF4H, LTA4H, TMEM97, TCOF1, ARF6, ACSL4, MRPS27, TXN, UGDH, RNPEP, HNRNPAB, PRDX5, FUBP1, SERPINH1, PDCD4, CDK2, NSF, ATP5F1B, COPA, TMEM33, RPL18A, NQO1, TRIM28, ABCE1, SLC16A1, HMGCL, DUT, CD81, TMEM43, PCBP1, RAB7A, ETF1, STX12, INF2, ACTG1, BST2, SMS, SFPQ, RAB5C, OGA, NCS1, CCT5, FAM162A, RNH1, RARS1, MCTS1, CACNA2D1, FKBP10, SLC75A1, XRCC6, PLIN3, CNOT1, SRP68, MMS19, MCM5, SPCS1, TNPO1, POLD1, PKM, MPST, PC, PTGES3, HSDL2, SNRNP70, CMPK1, ZC3H4, YWHAE, ECI2, DPAGT1, NCAPD2, ELOVL5, TMEM263, XRCC5, RRBP1, CDKN2A, EIF3E, SPAG1, TOMM40, NDUFB7, GMPS, TALDO1, SLC25A10, PI4K2A, PRNP, RUVBL2, KHSRP, YBX1, KPNA4, DSG2, EIF4E, PABPC1, RCC2, S100A16, BCLAF1, PAICS, STARD3NL, FLII, G3BP1, VCL, MRPL35, DDX39A, HPRT1, ITGB4, NUP160, IPO11, UQCRC1, TXNDC5, TMEM59, EIF4G1, LMF2, LNPEP, MPV17L2, RPL7, UBE2I, GOLT1B, HNRNPM, SLC25A11, SUGT1, OPA1, EIF3B, DNAJC1, SLC16A3, APEX1, CD63, EHD1, MCM6, ATRIP, RER1, CD9, GNAI2, SLC1A5, SEC24C, DDX5, SYNCRIP, TUBB4A, TAGLN, HSD17B12, ARF5, SLC25A32, PSME2, PPME1, S100A6, JAGN1, TUBGCP2, RPL37A, ABCB6, PSMB6, SEC22B, HNRNPU, GLS, MDH2, L1CAM, TFRC, STAT3, RPS17, RPL27A, SBDS, NDC1, TMEM87A, PPP2R2A, SOAT1, B4GAT1, RAD50, EIF3J, PAFAH1B2, TMX3, NAA15, SRSF11, DDX17, CUL4B, RPL37, RPL30, IPO9, LBR, GAK, PPA2, PSMD13, PVR, RRM1, LAMP2, PUF60, PAFAH1B1, RPL11, ANXA4, TOMM20, PMM2, PLEC, GNAQ, HSP90AA1, ENO3, FLOT1, YES1, ACTN4, IMPDH2, GPS1, DCTPP1, RPL23, ASNS, SCCPDH, CAD, BAX, PEBP1, TARBP1, PFAS, GDI2, EMD, USP14, EIF3L, MARCKSL1, TCP1, ATXN10, API5, SPECC1, EIF3I, RPS18, NT5DC1, VPS29, AP3D1, NAXE, TRIM16, CISD2, HLA-A, PPIA, HADH, TARDBP, GTF2I, DDOST, VMP1, SLC29A1, PODXL, PRKAG1, FLOT2, NASP, RBM39, COPG1, ILK, MAPK14, BOLA2, BLVRA, PSPH, NAP1L1, CAPN2, EIF3D, LGALS1, RPS9, VCP, CAPRIN1, PAFAH1B3, SLC25A24, ARF3, CANX, IPO8, DTYMK, HEATR3, TRA2B, RPL22, RPSA, LYPLA2, RPS20, PSMA5, WNT5A, ADH5, TMPO, P4HA1, KIAA0319L, TKT, PLXNB2, SRSF7, TSPAN18, SCARB2, CCDC47, KRT18, GRPEL1, RMDN3, NUP62, PDS5A, RPL10, COPS5, PRP4K, SLC9A6, PHGDH, PTPN1, GET3, PTGES2, TPM4, PRDX3, APOO, GART, PA2G4, PSMD12, TRIP13, UBA2, TLN1, RPL8, DDX6, PSMA6, ACTN1, ATP1A1, PPP2R5D, LRRC57, ECHS1, REEP4, IDE, LETM1, PSME3, RPS5, PRRC1, AP1B1, SRRM1, KIAA2013, FKBP8, DDX46, AMACR, NELFB, ARL6IP5, TMEM126A, CYP51A1, ACLY, AFG3L2, TMEM63B, EEF1G, GSTO1, BZW2, CDK5, PFN1, TUFM, PTGFRN, CDK5RAP3, PMVK, COPB1, SLC25A6, PFKM, SPCS2, MARCKS, PHB2, ANXA1, UQCRQ, KDELR2, TRAP1, PTBP1, FERMT2, ATIC, ABCC4, RPL38, GPAT4, ATP5F1C, RPL4, PSMD11, HARS1, DHX29, CALU, SEC61B, CPSF6, YARS1, PTGR3, ADK, RANBP1, EIF3H, ACOT7, BLVRB, HYOU1, RPL28, ARF4, RPL35A, DLD, VARS1, EEF1A2, RAB1A, CUL4A, HLA-C, ELOVL1, EPHX1, PDXDC1, DNAJC5, TMEM106B, FMNL1, SORD, XPO5, PRKACB, VPS35, RPL34, CDC42, RBBP7, ZNF207, KARS1, HNRNPA0, COPS4, PARP1, PLSCR1, EBP, OTUB1, AP2A1, TOMM70, IST1, ANXA5, TSPAN6, LMNA, RPL31, CKB, ANP32B, SRSF1, KIF5B, HACD3, PLS3, DARS1, YWHAZ, IARS1, PRDX2

Column: SC-014-D2SC06116C-s005.xlsx-Normalised_enrichment-Unnamed_0; SC-014-D2SC06116C-s005.xlsx-DDX46-Gene_name; SC-014-D2SC06116C-s005.xlsx-SRC-Gene_name; SC-014-D2SC06116C-s005.xlsx-mCitrine-Gene_name; SC-014-D2SC06116C-s005.xlsx-PSMC1-Gene_name; and 14 more
Genes (767): SNRNP200, RPL21, P4HB, LTV1, NPM1, RPL3, UGP2, LBR, NKAPL, CLIC4, WDR33, FLVCR2, EIF3A, ARPC4-TTLL3, DDX17, ESD, CCNT2, GANAB, EIF2S1, HNRNPUL1, ETFA, FARSA, HK1, ARPC2, CDK12, PNPT1, RALY, SLC25A4, MTAP, CNP, DHX15, SURF4, H2AC18, MLEC, RAP1B, NSUN2, H3-4, SNRPA1, TARS1, DYNLL1, UBA2, CACYBP, RCC1, PSMB6, XRCC6, PRPF4, RSRC2, EIF3L, HDGFL3, RAB14, PHF3, HSD17B10, RPLP0, POLR2H, TOMM40, SERBP1, PCBP1, EIF4B, SNRPD2, CSDE1, TAGLN2, RDX, PARK7, NSDHL, SAFB, H2AC4, SERPINH1, PHB1, C1orf35, HSP90AA1, PLD3, IMMT, H2BC17, RTCA, TIGAR, CLPX, VCP, TARDBP, PDHA1, ELAVL1, CAPZA2, LAMP1, HMGXB4, SRP14, CDKN2A, VAMP7, TRAP1, PRMT1, HLA-A, AIFM1, CRKL, HNRNPU, NUFIP2, H1-3, ARL8A, DDX42, TES, SMCHD1, PHB2, SNRPD1, TUBA1C, KRT18, KHSRP, NEDD8, RPS25, H1-2, SRPRB, ATP2A2, PPIA, RPL32, PSMD7, RPS27L, PPP1CC, EIF4A1, DRG1, TIMM50, LARS1, PGM3, MIF, RHOG, PDIA3, RUVBL1, RNH1, ABL1, GSTP1, CYRIB, PRDX4, GLA, RPL36A-HNRNPH2, DIDO1, ARGLU1, RP9, EIF2S3B, M6PR, LMAN2, CALR, RPS21, RPS6, MDK, CBR1, FAU, MANF, NUCKS1, ICA1L, RPS13, NIPBL, SGPL1, WDR5, FMC1-LUC7L2, ATP1A1, RPL8, CPNE3, ACAT2, CASP3, RAD50, PKM, SPCS1, PCCA, PRPF8, CCT4, ATP5MF, PPM1G, CARHSP1, PCBP2, XRCC5, ILF3, RPS24, CCDC124, PWP2, PRPSAP2, HMGB1, ARL6IP4, SLC1A5, SNRPE, HSP90AB1, ARF3, PPIB, NUCLEOLIN, LUC7L, TDRD9, UBB, EBNA1BP2, EIF2A, EBP, TUBA4A, EXOSC4, H3-7, NONO, SUMO2, PSAT1, RAB5B, PABPC1, PRPF38B, EIF3B, RABL6, BRIX1, MCTS1, PPP1R10, HSPA9, SRRM1, ALDOC, TUBB4B, HSPA8, RPSA, USP5, RPL23A, PRP4K, DHX9, SSRP1, GTPBP4, SNRNP70, EIF6, STOML2, TUFM, SRSF1, MRPL13, RSRC1, RPL14, PSMD14, UBE2D3, ELAC2, PSMC5, RAB7A, RPL10, PSMA7, COPA, SRSF10, ELOA, LLPH, PPP1R8, EPPK1, PTBP1, ATP5F1B, PRDX6, SON, SRRM2, EEF1G, ZC3HAV1, DDX1, HNRNPL, COX17, PTMA, GNAO1, LAGE3, RAC1, PRPF38A, TXNL1, HSPA5, ATP5PB, SCAMP2, TUBB2A, RPA2, DDX3X, GPI, RNPEP, AKR1B1, HNRNPD, PEPD, YWHAE, TKT, RPS28, HMGA1, PRDX3, LDHB, CAPZB, SERF2, APEX1, SEC13, MAPK1IP1L, TRIP12, RPL18, TOP1, RAB10, SHMT2, MCM7, CHP1, HINT2, ACO2, RPL15, LOC102724594, ARL17B, ANXA2, SART1, RPS14, SLC25A5, DRG2, FKBP4, RPS3, TBCB, HMGN4, GOT1, HNRNPC, SEC61B, HACL2, AKAP17A, WDR77, BCAP31, SRM, DLD, PRPF40A, CKB, GGCT, PMPCB, EFTUD2, CCT8, CORO1C, MYH9, IGF2BP1, MDH1, PLP2, H2AJ, TCOF1, PRMT5, UFD1, DNAJA1, DSTN, SREK1, DDX39A, SMC4, RPL12, RPL27A, MCCC1, MTCH1, SLC16A1, AHSA1, RAB27A, PRPS2, RRAS2, HMGA2, SERPINB6, MCM2, IDI1, SOS1, SUPT5H, HNRNPM, G3BP2, UBA1, SND1, KHDRBS1, SPCS2, NAA10, PPIG, SNRPB, RP2, RUVBL2, RPL28, PTGES3, EDF1, BLVRA, RPL7, RPF2, RBM39, DDX23, PAICS, PSMB1, CTPS1, NCS1, HPRT1, SNRNP27, FLOT2, TRIP13, CPSF6, TALDO1, DDX5, TMPO, WARS1, CBX3, CYB5R3, RPL6, PGK1, RPL10A, ATP5F1A, AP3S1, RPL22, DDX39B, PDIA6, RPL29, RPS3A, TMED10, HMGN2, PGAM5, GOT2, GDI2, CAP1, ABCB9, SRSF12, CTSD, ATIC, TWF1, CENPV, RPL5, PLRG1, RPL9, HAT1, RAB5C, MYDGF, GNAI3, CD81, RPS4X, DDX6, SRC, RPS15A, SREK1IP1, H4C1, CCT5, ALDH9A1, PSMC2, CSRP1, IGF2BP3, GNB2, YWHAZ, MAT2A, PTN, PDHB, B2M, ETF1, EIF2AK2, PSMA6, MCM6, RAN, GATD3, SFXN1, ARF5, RPS20, TXNDC5, HMGN3, ACTC1, TMEM263, MT-CO2, ST3GAL3, CNTLN, PSMC1, HBS1L, HSD17B4, ANKHD1, AP1M1, HNRNPH1, PPIL4, CCT6A, EZR, DYNC1H1, PRPS1, ZNF207, TPI1, SHC2, RPS23, HNRNPA2B1, DDOST, RPS5, RPS16, SFPQ, VTA1, NPEPPS, TECR, EIF5A, YWHAH, ACAA2, SF3B3, PSIP1, EIF3D, SOD1, PSMG3, BASP1, CCT7, SUB1, FASN, FUS, KRR1, TUBB2B, PFAS, NUDT19, NUP43, VDAC1, RBM25, PPP6C, RPL34, MYG1, PNP, AHCY, AIFM2, THOP1, BRD3, CDC42, ATP5MG, HNRNPR, RPL38, GRN, TRA2B, OSBP, RHOC, MMP10, EIF3G, FBL, ACAT1, NOP56, MSN, HCFC1, AGFG1, TUBB8, RCC2, PHPT1, PPP1CA, MESD, EIF5B, RAB39A, PDIA4, HMGB2, CLIC1, VARS1, RAB1B, ABCE1, RALB, MCM4, MPDU1, COLGALT1, PNN, CPPED1, DCD, PRDX1, GNAI2, RPL27, TRIM25, RAB6A, SRSF7, FLOT1, CAPZA1, RECQL, CWC22, PRDX2, PAFAH1B1, NOL3, SPTBN1, NSRP1, HDAC1, ENDOD1, USP14, DDX46, PDXK, ARPC1A, RPN1, HACD3, NOLC1, TP53, MACROH2A1, ATP5F1C, RBM14, HADHA, KPNA2, RPL31, RAB11A, DPYSL2, AKR1A1, HNRNPK, ACACA, THOC2, LUC7L3, KATNAL2, TXN, PSMD4, STEAP1, RPL7A, NUDT5, SLC25A11, SUPT16H, CKAP4, TRIM28, RPS8, HSPE1, NARS1, ERVFC1, HNRNPA1, HIGD1A, ADRM1, RPL4, RACK1, RPL24, CHERP, PPM1F, PGAM4, H2BC12L, PSMA3, PSMB3, WDR1, ALYREF, ZC3H13, TMA7, C19orf53, H1-10, EIF3I, CFL1, COPG1, DAD1, SNRNP40, RPN2, GLO1, NKTR, PPA1, GAPDH, RSL1D1, PAFAH1B2, IRS4, PSMF1, TBC1D10B, CSTF1, ENO1, ACOT7, GNB1, ZC3H18, OSTC, PSMD2, SMU1, ACIN1, RBMX2, RPA1, UCHL1, DDB1, PFN2, DKC1, PSMG1, CUTA, MAT2B, H2BC26, BPNT1, ALDH18A1, PSMA2, BOD1L1, PSMD3, SRSF11, HMGN1, NUP93, RPL23, MCM3, DYNC1I2, LDHA, CCT3, SYPL1, RPS12, ABCF1, CLPTM1, RPL37A, NACA, RBBP7, HMGCS1, LMAN1, HNRNPAB, SRSF8, EIF4A3, PREP, ADSS2, SNRPD3, DARS1, ACSL3, HSPA4, RAB8A, NRDE2, AP1S2, RPS2, PC, MTDH, MAGOH, SRSF6, HNRNPA3, TUBB, SUCLG1, ECH1, VDAC2, GFPT1, VIM, RPL13, COPB2, EPRS1, GSPT1, PRPF19, ACLY, NMT1, MDH2, HSPD1, IMPDH2, CCNT1, RTCB, PCNA, CLTC, YTHDF3, SRSF3, PIN4, HNRNPA0, CIRSR, TMED7, RPS9, PA2G4, BRD4, AASDHPPT, PABPC4, RPS11, FSCN1, TRA2A, MRPS12, PPIL1, NOP2, SDHA, LUZP1, ARCN1, CRIPT, STAT1, GLUD1, NIPSNAP3A, BOLA2, DDX21, EEF2, TIMM44, RBMX, PGD, U2AF2, NOP58, UQCRC1, PSMB5, ARL6IP5, RRM1, EMG1, PARP1, SNRPF, PSMB4, PFN1, U2SURP, PLEC, SARS2, ELOF1, EEF1A2, ESYT1, RPS7, ACTG1, YTHDF2, SLC25A3, GART, C9orf78, H2BC18, CHAF1B, STRAP, HM13, FHL1, SRSF2, RNPS1, MED1, EIF3H, LTA4H, IARS1, RPL17, HSP90B1, CBX5, RBM15, DEK, PRKDC, ILKAP, PSMA4, ARHGDIA, VPS29, RBBP4, RPL11, CANX, FIP1L1, FLNA, RAB21, BUB3, PAFAH1B3, CAD, SSR4, THOC6

Column: SC-014-D2SC06116C-s005.xlsx-FSP1-Gene_name
Genes (722): ATP5PB, ALYREF, TIGAR, PSMA3, ILKAP, CORO1C, RPL17, SREK1, CBX5, LUC7L, DRG1, NOP58, EPPK1, EDF1, CNTLN, HNRNPR, SUCLG1, TBCB, RPS2, RPA2, RAB7A, TIMM50, SUPT16H, RPS11, DYNC1I2, FSCN1, PSMB3, SND1, RPL11, RABL6, RALB, HMGB1, SERBP1, KPNA2, RPLP0, ADRM1, LUZP1, PRMT1, EIF3H, RBM39, HMGN1, DAD1, RPL4, RPL34, SNRPE, RBMX, PRKDC, PAICS, ARF3, BRD4, U2AF2, GLUD1, FASN, PRDX6, DPYSL2, PSMD2, DEK, RPL7A, NUP43, ECH1, HMGN3, CYB5R3, H1-10, RHOG, MRPL13, EPRS1, ACTC1, STRAP, PSMB4, H3-7, RPS3A, PSMC2, TRAP1, KRR1, RPF2, TRA2B, PRDX3, SON, XRCC6, PRPS1, RBM25, SNRNP70, CAP1, ZNF207, DDX21, RPL10A, RHOC, RPS20, DDX17, GPI, PSIP1, MAT2B, NSUN2, ARL8A, RPS7, SPTBN1, ZC3H13, DDB1, CBX3, NMT1, GNB1, NACA, CIRSR, IGF2BP1, GDI2, TBC1D10B, TP53, DDX23, PPIL1, PPIB, PSMC5, HMGN4, RALY, EXOSC4, TRIM28, SUPT5H, TUBB, H2AC4, UFD1, GTPBP4, RAD50, DIDO1, PPIG, RPL15, YWHAE, RPS13, HNRNPU, NIPBL, TECR, FMC1-LUC7L2, DDX1, ABCB9, MAT2A, PNP, SLC16A1, DHX9, GNAO1, RPL23, SNRNP27, TMA7, PREP, IMMT, RPL28, SNRPD3, RPL36A-HNRNPH2, RPS14, LMAN1, SNRPD2, NUCLEOLIN, AASDHPPT, PRDX2, IARS1, PAFAH1B1, ACO2, IDI1, HMGCS1, SPCS1, PLRG1, ARPC2, HNRNPH1, FLOT2, PRP4K, PABPC1, KHDRBS1, HSPD1, RAB14, ALDOC, FLOT1, EIF5A, YWHAH, RPL5, VARS1, FLNA, ERVFC1, MCCC1, ACAT1, HSP90AB1, RNPS1, HSP90B1, SMCHD1, TOP1, CAPZB, PRPS2, PDIA4, BCAP31, SAFB, PRPF19, FAU, UGP2, RBBP4, HSPA8, EIF4A3, AIFM1, PAFAH1B3, RPS25, SRPRB, DNAJA1, ACOT7, THOP1, HMGXB4, ESD, WARS1, ATP5MF, RPL23A, LAGE3, PWP2, PSMF1, HNRNPUL1, RPL29, EEF2, RPS15A, GSPT1, PHF3, FARSA, SHC2, SRSF1, EEF1G, GLO1, RAB21, H2BC26, TUBA1C, DDX39B, PSMC1, CALR, OSTC, SLC25A11, CARHSP1, PGK1, AKAP17A, HSPA5, RPL8, ATP5MG, ALDH9A1, NPEPPS, SLC25A5, TXNL1, CAD, RSL1D1, ABL1, IRS4, SNRPF, RPS27L, HADHA, TMEM263, SFPQ, PARP1, PRMT5, TRIP12, U2SURP, RPS5, SREK1IP1, TXN, EFTUD2, ATIC, ATP5F1C, PRDX1, PDIA6, STOML2, SSRP1, EEF1A2, EIF2S3B, PDHA1, NKAPL, HNRNPK, PFN1, RPL10, PPIL4, MAPK1IP1L, PGD, EIF3L, WDR5, LMAN2, CFL1, HNRNPAB, MMP10, HNRNPA3, NUCKS1, PHPT1, GATD3, ZC3HAV1, SLC25A3, H1-2, HMGA1, SGPL1, CBR1, H4C1, ARGLU1, GGCT, MCM6, PHB1, GFPT1, M6PR, VDAC2, ARCN1, LDHB, HLA-A, RACK1, TPI1, BUB3, CAPZA1, HNRNPD, AKR1B1, YTHDF2, RPS12, IMPDH2, DDX42, RBMX2, YWHAZ, ICA1L, PNPT1, PLEC, RPL14, CAPZA2, H2AJ, HM13, SRC, ATP5F1A, ARL6IP4, EBNA1BP2, VAMP7, CLTC, ENO1, SRSF6, PRDX4, EBP, XRCC5, TCOF1, H2BC12L, ACTG1, NPM1, HACD3, HNRNPM, CACYBP, LOC102724594, RP9, BRIX1, CSRP1, RPL38, TRIM25, MCM4, PRPSAP2, SF3B3, PIN4, CKB, RPS6, LDHA, RPS4X, MANF, RTCB, RAC1, EIF3B, COLGALT1, UQCRC1, SLC25A4, SRSF11, CLIC1, SMU1, EZR, PSMD3, SOS1, NONO, DDX3X, ATP2A2, CHERP, AHCY, CWC22, OSBP, EIF4A1, SNRPB, LBR, PSMG1, PPP1CA, RPL18, PRPF8, HBS1L, H2BC18, AP3S1, C1orf35, AGFG1, BRD3, ABCE1, PC, RDX, DLD, TDRD9, RBM15, HSP90AA1, GNAI3, MTCH1, DYNC1H1, RPL27, SOD1, PFAS, KATNAL2, TMED10, GANAB, SUB1, EIF2AK2, RAN, UBE2D3, NEDD8, VCP, DYNLL1, FLVCR2, NSDHL, SURF4, RAB6A, SEC61B, MDH2, H1-3, RSRC1, RAB11A, EIF5B, BLVRA, SRRM1, DHX15, CSDE1, SRM, MACROH2A1, MCM2, SHMT2, SRSF3, DRG2, RCC2, YTHDF3, MLEC, RPS21, HNRNPL, RRAS2, GNAI2, TIMM44, DDX5, HNRNPA2B1, RBBP7, EIF3I, BPNT1, G3BP2, PCBP1, CRIPT, TUBB2A, HSPA4, CCNT1, SRSF7, ANXA2, RPS9, CTSD, PSMA4, GOT2, PFN2, RAB5C, ARHGDIA, CLPTM1, HCFC1, PLP2, CCT6A, PMPCB, MED1, CCT4, MSN, TES, SYPL1, SNRNP200, HMGN2, ACAA2, ARL6IP5, PDXK, NAA10, DKC1, MDK, SFXN1, RNH1, ADSS2, RPL32, BOLA2, TRIP13, FIP1L1, C19orf53, UBB, MIF, CPSF6, MT-CO2, RRM1, SNRNP40, ALDH18A1, VIM, SLC1A5, PARK7, TOMM40, CCNT2, CCT3, CASP3, HNRNPA0, USP5, GSTP1, GAPDH, HSPA9, UBA1, RPL21, PNN, RPL12, ATP5F1B, RAB10, NSRP1, DCD, B2M, SRSF12, ARL17B, AKR1A1, PRPF4, MTAP, RPS16, PCBP2, STAT1, TKT, RPSA, RNPEP, SDHA, NUDT5, HNRNPC, DDOST, SERF2, ANKHD1, NUP93, CCT8, ELAVL1, HMGA2, LLPH, NARS1, PPP6C, PRPF38A, HSD17B10, RBM14, EIF2S1, PRPF38B, PSMB6, HNRNPA1, SRSF10, MDH1, RUVBL2, RAB1B, CD81, PRPF40A, RPL22, RPL24, COPB2, NOP56, SERPINB6, RPL6, ACLY, SNRPD1, SPCS2, TARDBP, VPS29, HK1, TUFM, THOC6, C9orf78, EIF2A, PSMA2, PPIA, PCCA, SUMO2, MAGOH, TUBB8, CDC42, FUS, ATP1A1, TUBA4A, BASP1, MCM3, HAT1, LTA4H, TUBB4B, RPL3, PSMA6, PTGES3, H3-4, CLPX, RPL37A, PLD3, GOT1, USP14, RPS23, RPS3, PABPC4, PEPD, DARS1, AP1S2, EIF3G, FKBP4, UCHL1, PGM3, GART, CCT5, HINT2, CHAF1B, SEC13, STEAP1, RECQL, CPNE3, KHSRP, PPP1CC, RPN1, CDK12, CPPED1, PKM, CSTF1, MYDGF, RPS28, APEX1, TAGLN2, PPA1, ACSL3, TXNDC5, HACL2, PSAT1, ARPC4-TTLL3, ELOF1, RPN2, TARS1, NUDT19, PA2G4, RPL7, RAB8A, CRKL, RAB27A, MTDH, RPL13, WDR1, NIPSNAP3A, H2BC17, RPL31, ARPC1A, COX17, NOP2, PPM1F, AHSA1, SSR4, DDX6, RSRC2, SRSF2, TUBB2B, PCNA, CCT7, PSMA7, PSMB1, ACAT2, MYH9, EIF6, MRPS12, SCAMP2, RPL9, KRT18, SRRM2, PSMB5, PGAM5, PPP1R8, POLR2H, DSTN, HDAC1, RAB5B, ESYT1, ARF5, PSMD14, PPP1R10, NOLC1, CANX, PTN, MPDU1, SRP14, RAB39A, TWF1, CCDC124, SARS2, EIF3D, ETF1, FHL1, MCM7, UBA2, CENPV, ACIN1, PDIA3, RPS24, ETFA, PDHB, COPG1, NOL3, DDX46, THOC2, RTCA, P4HB, RCC1, NUFIP2, LTV1, RPL27A, PHB2, PGAM4, VTA1, RAP1B, LAMP1, DDX39A, ABCF1, HSD17B4, SART1, ILF3, RPA1, VDAC1, WDR77, LARS1, PTBP1, SERPINH1, GRN, TMED7, PSMD4, GLA, RPS8, FBL, TRA2A, GNB2, LUC7L3, HMGB2, ST3GAL3
